Paper: PMC9237438 (part 1 of 3)
Gene lists read by software from the paper's tables and supplementary files (Rummagene). Names were converted to human gene symbols, whatever the organism studied; row order is not kept.

Column: Table4.XLSX-87_core_genes_annotation-MyList; Table4.XLSX-87_core_genes_annotation-Gene_Symbol
Caption: Click here for additional data file
Genes (87): ADA, AP1M1, APBB1IP, ARHGEF1, ARPC5, BCL2L1, CAMK4, CCNA2, CCNB1, CCNB2, CCND3, CCR9, CD1A, CD1B, CD1C, CD1D, CD1E, CD2, CD247, CD38, CD3E, CD3G, CD4, CD8A, CD8B, CD99, CDC20, CDC25C, CDK1, CDK2, CDK6, CFL1, CHEK1, CXCR4, DAXX, DNTT, DOCK2, E2F2, FERMT3, FYN, GAB2, GATA3, GNG2, GRAP2, GRK6, HDAC7, HMGB1, ICAM3, ICOS, IL10RB, IL2RG, IL9R, ITGAL, ITK, LAT, LCK, LCP2, LEF1, MAP2K6, MFNG, MICB, MYB, NFATC3, PIM1, PPP2R3C, PRKACB, PRKCB, PRKCG, PRKCQ, PTK2B, RAC2, RAG1, RAG2, RASGRP1, RBL1, RHOH, RORC, SH2D1A, SPN, SRSF3, TCF7, USP7, VAV1, WAS, ZAP70, ZNF101, ZNF726

Column: Table1.XLSX-KEGG-immune_system-hsa04640
Caption: Click here for additional data file
Genes (99): ANPEP, CD14, CD19, CD1A, CD1B, CD1C, CD1D, CD1E, CD2, CD22, CD24, CD33, CD34, CD36, CD37, CD38, CD3D, CD3E, CD3G, CD4, CD44, CD5, CD55, CD59, CD7, CD8A, CD8B, CD8B2, CD9, CR1, CR1L, CR2, CSF1, CSF1R, CSF2, CSF2RA, CSF3, CSF3R, DNTT, EPO, EPOR, FCER2, FCGR1A, FLT3, FLT3LG, GP1BA, GP1BB, GP5, GP9, GYPA, HLA-DMA, HLA-DMB, HLA-DOA, HLA-DOB, HLA-DPA1, HLA-DPB1, HLA-DQA1, HLA-DQA2, HLA-DQB1, HLA-DRA, HLA-DRB1, HLA-DRB3, HLA-DRB4, HLA-DRB5, IGH, IL11, IL11RA, IL1A, IL1B, IL1R1, IL1R2, IL2RA, IL3, IL3RA, IL4, IL4R, IL5, IL5RA, IL6, IL6R, IL7, IL7R, IL9R, ITGA1, ITGA2, ITGA2B, ITGA3, ITGA4, ITGA5, ITGA6, ITGAM, ITGB3, KIT, KITLG, MME, MS4A1, TFRC, THPO, TNF

Column: Table1.XLSX-KEGG-immune_system-hsa04611
Caption: Click here for additional data file
Genes (124): ACTB, ACTG1, ADCY1, ADCY2, ADCY3, ADCY4, ADCY5, ADCY6, ADCY7, ADCY8, ADCY9, AKT1, AKT2, AKT3, APBB1IP, ARHGAP35, ARHGEF1, ARHGEF12, BTK, COL1A1, COL1A2, COL3A1, F2, F2R, F2RL3, FCER1G, FCGR2A, FERMT3, FGA, FGB, FGG, FYN, GNA13, GNAI1, GNAI2, GNAI3, GNAQ, GNAS, GP1BA, GP1BB, GP5, GP6, GP9, GUCY1A1, GUCY1A2, GUCY1B1, ITGA2, ITGA2B, ITGB1, ITGB3, ITPR1, ITPR2, ITPR3, JMJD7-PLA2G4B, LCP2, LYN, MAPK1, MAPK11, MAPK12, MAPK13, MAPK14, MAPK3, MYL12A, MYL12B, MYLK, MYLK2, MYLK3, MYLK4, NOS3, ORAI1, P2RX1, P2RY1, P2RY12, PIK3CA, PIK3CB, PIK3CD, PIK3CG, PIK3R1, PIK3R2, PIK3R3, PIK3R5, PIK3R6, PLA2G4A, PLA2G4B, PLA2G4C, PLA2G4D, PLA2G4E, PLA2G4F, PLCB1, PLCB2, PLCB3, PLCB4, PLCG2, PPP1CA, PPP1CB, PPP1CC, PPP1R12A, PRKACA, PRKACB, PRKACG, PRKCI, PRKCZ, PRKG1, PRKG2, PTGIR, PTGS1, RAP1A, RAP1B, RASGRP1, RASGRP2, RHOA, ROCK1, ROCK2, SNAP23, SRC, STIM1, SYK, TBXA2R, TBXAS1, TLN1, TLN2, VAMP8, VASP, VWF

Column: Table1.XLSX-KEGG-immune_system-hsa04623
Caption: Click here for additional data file
Genes (63): ADAR, AIM2, CASP1, CCL4, CCL4L1, CCL4L2, CCL5, CGAS, CHUK, CXCL10, IFNA1, IFNA10, IFNA13, IFNA14, IFNA16, IFNA17, IFNA2, IFNA21, IFNA4, IFNA5, IFNA6, IFNA7, IFNA8, IFNB1, IKBKB, IKBKE, IKBKG, IL18, IL1B, IL33, IL6, IRF3, IRF7, MAVS, NFKB1, NFKBIA, NFKBIB, POLR1C, POLR1D, POLR2E, POLR2F, POLR2H, POLR2K, POLR2L, POLR3A, POLR3B, POLR3C, POLR3D, POLR3E, POLR3F, POLR3G, POLR3GL, POLR3H, POLR3K, PYCARD, RELA, RIGI, RIPK1, RIPK3, STING1, TBK1, TREX1, ZBP1

Column: Table1.XLSX-KEGG-immune_system-hsa04625
Caption: Click here for additional data file
Genes (104): AKT1, AKT2, AKT3, ARHGEF12, BCL10, BCL3, CALM1, CALM2, CALM3, CALML3, CALML4, CALML5, CALML6, CARD9, CASP1, CASP8, CBLB, CCL17, CCL22, CD209, CHUK, CLEC1B, CLEC4D, CLEC4E, CLEC4M, CLEC6A, CLEC7A, CYLD, EGR2, EGR3, FCER1G, HRAS, IKBKB, IKBKE, IKBKG, IL10, IL12A, IL12B, IL17D, IL1B, IL2, IL23A, IL6, IRF1, IRF9, ITPR1, ITPR2, ITPR3, JUN, KRAS, KSR1, LSP1, MALT1, MAP3K14, MAPK1, MAPK10, MAPK11, MAPK12, MAPK13, MAPK14, MAPK3, MAPK8, MAPK9, MAPKAPK2, MDM2, MRAS, NFATC1, NFATC2, NFATC3, NFATC4, NFKB1, NFKB2, NFKBIA, NLRP3, NRAS, PAK1, PIK3CA, PIK3CB, PIK3CD, PIK3R1, PIK3R2, PIK3R3, PLCG2, PLK3, PPP3CA, PPP3CB, PPP3CC, PPP3R1, PPP3R2, PRKCD, PTGS2, PTPN11, PYCARD, RAF1, RELA, RELB, RHOA, RRAS, RRAS2, SRC, STAT1, STAT2, SYK, TNF

Column: Table1.XLSX-KEGG-immune_system-hsa04664
Caption: Click here for additional data file
Genes (68): AKT1, AKT2, AKT3, ALOX5, ALOX5AP, BTK, CSF2, FCER1A, FCER1G, FYN, GAB2, GRB2, HRAS, IGH, IL13, IL3, IL4, IL5, INPP5D, JMJD7-PLA2G4B, KRAS, LAT, LCP2, LYN, MAP2K1, MAP2K2, MAP2K3, MAP2K4, MAP2K6, MAP2K7, MAPK1, MAPK10, MAPK11, MAPK12, MAPK13, MAPK14, MAPK3, MAPK8, MAPK9, MS4A2, NRAS, PDPK1, PIK3CA, PIK3CB, PIK3CD, PIK3R1, PIK3R2, PIK3R3, PLA2G4A, PLA2G4B, PLA2G4C, PLA2G4D, PLA2G4E, PLA2G4F, PLCG1, PLCG2, PRKCA, RAC1, RAC2, RAC3, RAF1, SOS1, SOS2, SYK, TNF, VAV1, VAV2, VAV3

Column: Table1.XLSX-KEGG-immune_system-hsa04666
Caption: Click here for additional data file
Genes (97): ACTR2, ACTR3, ACTR3B, ACTR3C, AKT1, AKT2, AKT3, AMPH, ARF6, ARPC1A, ARPC1B, ARPC2, ARPC3, ARPC4, ARPC5, ARPC5L, ASAP1, ASAP2, ASAP3, BIN1, CDC42, CFL1, CFL2, CRK, CRKL, DNM2, DOCK1, FCGR1A, FCGR2A, FCGR2B, FCGR3A, FCGR3B, GAB2, GSN, HCK, IGH, INPP5D, INPPL1, JMJD7-PLA2G4B, LAT, LIMK1, LIMK2, LYN, MAP2K1, MAPK1, MAPK3, MARCKS, MARCKSL1, MYO10, NCF1, PAK1, PIK3CA, PIK3CB, PIK3CD, PIK3R1, PIK3R2, PIK3R3, PIP5K1A, PIP5K1B, PIP5K1C, PLA2G4A, PLA2G4B, PLA2G4C, PLA2G4D, PLA2G4E, PLA2G4F, PLA2G6, PLCG1, PLCG2, PLD1, PLD2, PLPP1, PLPP2, PLPP3, PRKCA, PRKCB, PRKCD, PRKCE, PRKCG, PTPRC, RAC1, RAC2, RAF1, RPS6KB1, RPS6KB2, SCIN, SPHK1, SPHK2, SYK, VASP, VAV1, VAV2, VAV3, WAS, WASF1, WASF2, WASF3

Column: Table1.XLSX-KEGG-immune_system-hsa04672
Caption: Click here for additional data file
Genes (48): AICDA, CCL25, CCL28, CCR10, CCR9, CD28, CD40, CD40LG, CD80, CD86, CXCL12, CXCR4, HLA-DMA, HLA-DMB, HLA-DOA, HLA-DOB, HLA-DPA1, HLA-DPB1, HLA-DQA1, HLA-DQA2, HLA-DQB1, HLA-DRA, HLA-DRB1, HLA-DRB3, HLA-DRB4, HLA-DRB5, ICOS, ICOSLG, IGH, IL10, IL15, IL15RA, IL2, IL4, IL5, IL6, ITGA4, ITGB7, LTBR, MADCAM1, MAP3K14, PIGR, TGFB1, TNFRSF13B, TNFRSF13C, TNFRSF17, TNFSF13, TNFSF13B

Column: Table1.XLSX-KEGG-immune_system-hsa05322
Caption: Click here for additional data file
Genes (134): ACTN1, ACTN4, C1QA, C1QB, C1QC, C1R, C1S, C2, C3, C4A, C4B, C5, C6, C7, C8A, C8B, C8G, C9, CD28, CD40, CD40LG, CD80, CD86, CTSG, ELANE, FCGR1A, FCGR2A, FCGR3A, FCGR3B, GRIN2A, GRIN2B, H2AB1, H2AB2, H2AB3, H2AC1, H2AC11, H2AC12, H2AC13, H2AC14, H2AC15, H2AC16, H2AC17, H2AC18, H2AC19, H2AC20, H2AC21, H2AC25, H2AC4, H2AC6, H2AC7, H2AC8, H2AJ, H2AX, H2AZ1, H2AZ2, H2BC1, H2BC10, H2BC11, H2BC12, H2BC12L, H2BC13, H2BC14, H2BC15, H2BC17, H2BC18, H2BC21, H2BC26, H2BC3, H2BC4, H2BC5, H2BC6, H2BC7, H2BC8, H2BC9, H2BK1, H2BW1, H2BW2, H3-3A, H3-3B, H3-4, H3-5, H3C1, H3C10, H3C11, H3C12, H3C13, H3C14, H3C15, H3C2, H3C3, H3C4, H3C6, H3C7, H3C8, H4C1, H4C11, H4C12, H4C13, H4C14, H4C15, H4C2, H4C3, H4C4, H4C5, H4C6, H4C7, H4C8, H4C9, HLA-DMA, HLA-DMB, HLA-DOA, HLA-DOB, HLA-DPA1, HLA-DPB1, HLA-DQA1, HLA-DQA2, HLA-DQB1, HLA-DRA, HLA-DRB1, HLA-DRB3, HLA-DRB4, HLA-DRB5, IFNG, IGH, IL10, MACROH2A1, MACROH2A2, RO60, SNRPB, SNRPD1, SNRPD3, SSB, TNF, TRIM21

Column: Table1.XLSX-KEGG-immune_system-hsa05171
Caption: Click here for additional data file
Genes (232): ACE, ACE2, ADAM17, ADAR, AGTR1, C1QA, C1QB, C1QC, C1R, C1S, C2, C3, C3AR1, C4A, C4B, C5, C5AR1, C6, C7, C8A, C8B, C8G, C9, CASP1, CCL2, CFB, CFD, CGAS, CHUK, CSF2, CSF3, CXCL10, CXCL8, CYBB, EGFR, EIF2AK2, F13A1, F13B, F2, FAU, FCGR2A, FGA, FGB, FGG, FOS, HBEGF, IFIH1, IFNA1, IFNA10, IFNA13, IFNA14, IFNA16, IFNA17, IFNA2, IFNA21, IFNA4, IFNA5, IFNA6, IFNA7, IFNA8, IFNAR1, IFNAR2, IFNB1, IGH, IKBKB, IKBKE, IKBKG, IL12A, IL12B, IL1B, IL2, IL6, IL6R, IL6ST, IRAK1, IRAK4, IRF3, IRF9, ISG15, JAK1, JUN, MAP3K7, MAPK1, MAPK10, MAPK11, MAPK12, MAPK13, MAPK14, MAPK3, MAPK8, MAPK9, MAS1, MASP1, MASP2, MAVS, MBL2, MMP1, MMP3, MX1, MX2, MYD88, NFKB1, NFKBIA, NFKBIB, NLRP3, NRP1, OAS1, OAS2, OAS3, PIK3CA, PIK3CB, PIK3CD, PIK3R1, PIK3R2, PIK3R3, PLCG1, PLCG2, PRKCA, PRKCB, PRKCG, RELA, RIGI, RPL10, RPL10A, RPL10L, RPL11, RPL12, RPL13, RPL13A, RPL14, RPL15, RPL17, RPL17-C18orf32, RPL18, RPL18A, RPL19, RPL21, RPL22, RPL22L1, RPL23, RPL23A, RPL24, RPL26, RPL26L1, RPL27, RPL27A, RPL28, RPL29, RPL3, RPL30, RPL31, RPL32, RPL34, RPL35, RPL35A, RPL36, RPL36A, RPL36A-HNRNPH2, RPL36AL, RPL37, RPL37A, RPL38, RPL39, RPL3L, RPL4, RPL41, RPL5, RPL6, RPL7, RPL7A, RPL8, RPL9, RPLP0, RPLP1, RPLP2, RPS10, RPS10-NUDT3, RPS11, RPS12, RPS13, RPS14, RPS15, RPS15A, RPS16, RPS17, RPS18, RPS19, RPS2, RPS20, RPS21, RPS23, RPS24, RPS25, RPS26, RPS27, RPS27A, RPS27L, RPS28, RPS29, RPS3, RPS3A, RPS4X, RPS4Y1, RPS4Y2, RPS5, RPS6, RPS7, RPS8, RPS9, RPSA, RSL24D1, SELP, STAT1, STAT2, STAT3, STING1, SYK, TAB2, TBK1, TLR2, TLR3, TLR4, TLR7, TLR8, TMPRSS2, TNF, TNFRSF1A, TRAF3, TRAF6, TYK2, UBA52, VWF

Column: Table1.XLSX-KEGG-immune_system-hsa04514
Caption: Click here for additional data file
Genes (148): ALCAM, CADM1, CADM3, CD2, CD22, CD226, CD274, CD276, CD28, CD34, CD4, CD40, CD40LG, CD58, CD6, CD80, CD86, CD8A, CD8B, CD8B2, CD99, CD99L2, CDH1, CDH15, CDH2, CDH3, CDH4, CDH5, CLDN1, CLDN10, CLDN11, CLDN14, CLDN15, CLDN16, CLDN17, CLDN18, CLDN19, CLDN2, CLDN20, CLDN22, CLDN23, CLDN24, CLDN25, CLDN3, CLDN34, CLDN4, CLDN5, CLDN6, CLDN7, CLDN8, CLDN9, CNTN1, CNTN2, CNTNAP1, CNTNAP2, CTLA4, ESAM, F11R, GLG1, HLA-A, HLA-B, HLA-C, HLA-DMA, HLA-DMB, HLA-DOA, HLA-DOB, HLA-DPA1, HLA-DPB1, HLA-DQA1, HLA-DQA2, HLA-DQB1, HLA-DRA, HLA-DRB1, HLA-DRB3, HLA-DRB4, HLA-DRB5, HLA-E, HLA-F, HLA-G, ICAM1, ICAM2, ICAM3, ICOS, ICOSLG, IGSF11, ITGA4, ITGA6, ITGA8, ITGA9, ITGAL, ITGAM, ITGAV, ITGB1, ITGB2, ITGB7, ITGB8, JAM2, JAM3, L1CAM, LRRC4, LRRC4B, LRRC4C, MADCAM1, MAG, MPZ, MPZL1, NCAM1, NCAM2, NECTIN1, NECTIN2, NECTIN3, NEGR1, NEO1, NFASC, NLGN1, NLGN2, NLGN3, NLGN4X, NLGN4Y, NRCAM, NRXN1, NRXN2, NRXN3, NTNG1, NTNG2, OCLN, PDCD1, PDCD1LG2, PECAM1, PTPRC, PTPRF, PTPRM, PVR, SDC1, SDC2, SDC3, SDC4, SELE, SELL, SELP, SELPLG, SIGLEC1, SPN, TIGIT, VCAM1, VCAN, VSIR, VTCN1

Column: Table1.XLSX-KEGG-immune_system-hsa04650
Caption: Click here for additional data file
Genes (131): ARAF, BID, BRAF, CASP3, CD244, CD247, CD48, CSF2, FAS, FASLG, FCER1G, FCGR3A, FCGR3B, FYN, GRB2, GZMB, HCST, HLA-A, HLA-B, HLA-C, HLA-E, HLA-G, HRAS, ICAM1, ICAM2, IFNA1, IFNA10, IFNA13, IFNA14, IFNA16, IFNA17, IFNA2, IFNA21, IFNA4, IFNA5, IFNA6, IFNA7, IFNA8, IFNAR1, IFNAR2, IFNB1, IFNG, IFNGR1, IFNGR2, IGH, ITGAL, ITGB2, KIR2DL1, KIR2DL2, KIR2DL3, KIR2DL5A, KIR2DS1, KIR2DS2, KIR2DS3, KIR2DS4, KIR2DS5, KIR3DL1, KIR3DL2, KIR3DL3, KLRC1, KLRC2, KLRC3, KLRC4-KLRK1, KLRD1, KLRK1, KRAS, LAT, LCK, LCP2, MAP2K1, MAP2K2, MAPK1, MAPK3, MICA, MICB, NCR1, NCR2, NCR3, NFATC1, NFATC2, NRAS, PAK1, PIK3CA, PIK3CB, PIK3CD, PIK3R1, PIK3R2, PIK3R3, PLCG1, PLCG2, PPP3CA, PPP3CB, PPP3CC, PPP3R1, PPP3R2, PRF1, PRKCA, PRKCB, PRKCG, PTK2B, PTPN11, PTPN6, RAC1, RAC2, RAC3, RAET1E, RAET1G, RAET1L, RAF1, SH2D1A, SH2D1B, SH3BP2, SHC1, SHC2, SHC3, SHC4, SOS1, SOS2, SYK, TNF, TNFRSF10A, TNFRSF10B, TNFSF10, TYROBP, ULBP1, ULBP2, ULBP3, VAV1, VAV2, VAV3, ZAP70

Column: Table1.XLSX-KEGG-immune_system-hsa04978
Caption: Click here for additional data file
Genes (60): ATOX1, ATP1A1, ATP1A2, ATP1A3, ATP1A4, ATP1B1, ATP1B2, ATP1B3, ATP1B4, ATP2B1, ATP2B2, ATP2B3, ATP2B4, ATP7A, ATP7B, CLCN2, CYBRD1, FTH1, FTL, FXYD2, HEPH, HEPHL1, HMOX1, HMOX2, MT1A, MT1B, MT1E, MT1F, MT1G, MT1H, MT1HL1, MT1M, MT1X, MT2A, S100G, SLC11A2, SLC26A3, SLC26A6, SLC26A9, SLC30A1, SLC31A1, SLC34A1, SLC34A2, SLC34A3, SLC39A4, SLC40A1, SLC46A1, SLC5A1, SLC6A19, SLC8A1, SLC8A2, SLC8A3, SLC9A3, STEAP1, STEAP2, TF, TRPM6, TRPM7, TRPV6, VDR

Column: Table1.XLSX-KEGG-immune_system-hsa05323
Caption: Click here for additional data file
Genes (93): ACP5, ANGPT1, ATP6AP1, ATP6V0A1, ATP6V0A2, ATP6V0A4, ATP6V0B, ATP6V0C, ATP6V0D1, ATP6V0D2, ATP6V0E1, ATP6V0E2, ATP6V1A, ATP6V1B1, ATP6V1B2, ATP6V1C1, ATP6V1C2, ATP6V1D, ATP6V1E1, ATP6V1E2, ATP6V1F, ATP6V1G1, ATP6V1G2, ATP6V1G3, ATP6V1H, CCL2, CCL20, CCL3, CCL3L1, CCL3L3, CCL5, CD28, CD80, CD86, CSF1, CSF2, CTLA4, CTSK, CTSL, CXCL1, CXCL12, CXCL2, CXCL3, CXCL5, CXCL6, CXCL8, FLT1, FOS, HLA-DMA, HLA-DMB, HLA-DOA, HLA-DOB, HLA-DPA1, HLA-DPB1, HLA-DQA1, HLA-DQA2, HLA-DQB1, HLA-DRA, HLA-DRB1, HLA-DRB3, HLA-DRB4, HLA-DRB5, ICAM1, IFNG, IGH, IL11, IL15, IL17A, IL18, IL1A, IL1B, IL23A, IL6, ITGAL, ITGB2, JUN, LTB, MMP1, MMP3, PTH, TCIRG1, TEK, TGFB1, TGFB2, TGFB3, TLR2, TLR4, TNF, TNFRSF11A, TNFSF11, TNFSF13, TNFSF13B, VEGFA

Column: Table1.XLSX-KEGG-immune_system-hsa05340
Caption: Click here for additional data file
Genes (38): ADA, AICDA, AIRE, BLNK, BTK, CD19, CD3D, CD3E, CD4, CD40, CD40LG, CD79A, CD8A, CD8B, CD8B2, CIITA, DCLRE1C, ICOS, IGH, IGLL1, IKBKG, IL2RG, IL7R, JAK3, LCK, ORAI1, PTPRC, RAG1, RAG2, RFX5, RFXANK, RFXAP, TAP1, TAP2, TNFRSF13B, TNFRSF13C, UNG, ZAP70

Column: Table1.XLSX-KEGG-immune_system-hsa04660
Caption: Click here for additional data file
Genes (104): AKT1, AKT2, AKT3, BCL10, BUB1B-PAK6, CARD11, CBLB, CD247, CD28, CD3D, CD3E, CD3G, CD4, CD40LG, CD8A, CD8B, CD8B2, CDC42, CDK4, CHUK, CSF2, CTLA4, DLG1, FOS, FYN, GRAP2, GRB2, GSK3B, HRAS, ICOS, IFNG, IKBKB, IKBKG, IL10, IL2, IL4, IL5, ITK, JUN, KRAS, LAT, LCK, LCP2, MALT1, MAP2K1, MAP2K2, MAP2K7, MAP3K14, MAP3K7, MAP3K8, MAPK1, MAPK10, MAPK11, MAPK12, MAPK13, MAPK14, MAPK3, MAPK8, MAPK9, NCK1, NCK2, NFATC1, NFATC2, NFATC3, NFKB1, NFKBIA, NFKBIB, NFKBIE, NRAS, PAK1, PAK2, PAK3, PAK4, PAK5, PAK6, PDCD1, PDPK1, PIK3CA, PIK3CB, PIK3CD, PIK3R1, PIK3R2, PIK3R3, PLCG1, PPP3CA, PPP3CB, PPP3CC, PPP3R1, PPP3R2, PRKCQ, PTPN6, PTPRC, RAF1, RASGRP1, RELA, RHOA, SOS1, SOS2, TEC, TNF, VAV1, VAV2, VAV3, ZAP70

Column: Table1.XLSX-KEGG-immune_system-hsa04621
Caption: Click here for additional data file
Genes (184): AIM2, ANTXR1, ANTXR2, ATG12, ATG16L1, ATG5, BCL2, BCL2L1, BIRC2, BIRC3, BRCC3, CAMP, CARD16, CARD18, CARD6, CARD8, CARD9, CASP1, CASP12, CASP4, CASP5, CASP8, CASR, CCL2, CCL5, CHUK, CTSB, CXCL1, CXCL2, CXCL3, CXCL8, CYBA, CYBB, DEFA1, DEFA1B, DEFA3, DEFA4, DEFA5, DEFA6, DEFB103A, DEFB103B, DEFB4A, DEFB4B, DHX33, DNM1L, ERBIN, FADD, GABARAP, GABARAPL1, GABARAPL2, GBP1, GBP2, GBP3, GBP4, GBP5, GBP7, GPRC6A, GSDMD, HSP90AA1, HSP90AB1, IFI16, IFNA1, IFNA10, IFNA13, IFNA14, IFNA16, IFNA17, IFNA2, IFNA21, IFNA4, IFNA5, IFNA6, IFNA7, IFNA8, IFNAR1, IFNAR2, IFNB1, IKBKB, IKBKE, IKBKG, IL18, IL1B, IL6, IRAK4, IRF3, IRF7, IRF9, ITPR1, ITPR2, ITPR3, JAK1, JUN, MAP1LC3A, MAP1LC3B, MAP1LC3B2, MAP1LC3C, MAP3K7, MAPK1, MAPK10, MAPK11, MAPK12, MAPK13, MAPK14, MAPK3, MAPK8, MAPK9, MAVS, MCU, MEFV, MFN1, MFN2, MYD88, NAIP, NAMPT, NEK7, NFKB1, NFKBIA, NFKBIB, NLRC4, NLRP1, NLRP12, NLRP3, NLRP6, NLRP7, NLRX1, NOD1, NOD2, OAS1, OAS2, OAS3, P2RX7, PANX1, PKN1, PKN2, PLCB1, PLCB2, PLCB3, PLCB4, PRKCD, PSTPIP1, PYCARD, PYDC1, PYDC2, PYDC5, RBCK1, RELA, RHOA, RIPK1, RIPK2, RIPK3, RNASEL, RNF31, SHARPIN, STAT1, STAT2, STING1, SUGT1, TAB1, TAB2, TAB3, TANK, TBK1, TICAM1, TLR4, TNF, TNFAIP3, TP53BP1, TRAF2, TRAF3, TRAF5, TRAF6, TRIP6, TRPM2, TRPM7, TRPV2, TXN, TXN2, TXNIP, TYK2, VDAC1, VDAC2, VDAC3, XIAP, YWHAE

Column: Table1.XLSX-KEGG-immune_system-hsa05203
Caption: Click here for additional data file
Genes (202): ACTN1, ACTN4, ATF2, ATF4, ATF6B, ATP6V0D1, ATP6V0D2, BAD, BAK1, BAX, C3, CASP3, CASP8, CCNA1, CCNA2, CCND1, CCND2, CCND3, CCNE1, CCNE2, CCR3, CCR4, CCR5, CCR8, CDC20, CDC42, CDK1, CDK2, CDK4, CDK6, CDKN1A, CDKN1B, CDKN2A, CDKN2B, CHD4, CHEK1, CREB1, CREB3, CREB3L1, CREB3L2, CREB3L3, CREB3L4, CREB5, CREBBP, DDB1, DDX3X, DLG1, DNAJA3, EGR2, EGR3, EIF2AK2, EP300, GRB2, GSN, GTF2A1, GTF2A1L, GTF2A2, GTF2B, GTF2E1, GTF2E2, GTF2H1, GTF2H2, GTF2H2C, GTF2H2C_2, GTF2H3, GTF2H4, H2BC1, H2BC10, H2BC11, H2BC12, H2BC12L, H2BC13, H2BC14, H2BC15, H2BC17, H2BC18, H2BC21, H2BC26, H2BC3, H2BC4, H2BC5, H2BC6, H2BC7, H2BC8, H2BC9, H2BK1, H2BW1, H2BW2, H4C1, H4C11, H4C12, H4C13, H4C14, H4C15, H4C2, H4C3, H4C4, H4C5, H4C6, H4C7, H4C8, H4C9, HDAC1, HDAC10, HDAC11, HDAC2, HDAC3, HDAC4, HDAC5, HDAC6, HDAC7, HDAC8, HDAC9, HLA-A, HLA-B, HLA-C, HLA-E, HLA-F, HLA-G, HNRNPK, HPN, HRAS, IKBKG, IL6ST, IRF3, IRF7, IRF9, JAK1, JAK3, JUN, KAT2A, KAT2B, KRAS, LTBR, LYN, MAD1L1, MAPK1, MAPK3, MAPKAPK2, MDM2, MRPS18B, NFKB1, NFKB2, NFKBIA, NRAS, PIK3CA, PIK3CB, PIK3CD, PIK3R1, PIK3R2, PIK3R3, PKM, PMAIP1, POLB, PRKACA, PRKACB, PRKACG, PSMC1, PXN, RAC1, RANBP1, RASA2, RB1, RBL1, RBL2, RBPJ, RBPJL, REL, RELA, RHOA, SCIN, SCRIB, SKP2, SND1, SNW1, SP100, SRC, SRF, STAT3, STAT5A, STAT5B, SYK, TBP, TBPL1, TBPL2, TP53, TRADD, TRAF1, TRAF2, TRAF3, TRAF5, UBE3A, UBR4, USP7, VAC14, VDAC3, YWHAB, YWHAE, YWHAG, YWHAH, YWHAQ, YWHAZ

Column: Table1.XLSX-KEGG-immune_system-hsa04658
Caption: Click here for additional data file
Genes (92): CD247, CD3D, CD3E, CD3G, CD4, CHUK, DLL1, DLL3, DLL4, FOS, GATA3, HLA-DMA, HLA-DMB, HLA-DOA, HLA-DOB, HLA-DPA1, HLA-DPB1, HLA-DQA1, HLA-DQA2, HLA-DQB1, HLA-DRA, HLA-DRB1, HLA-DRB3, HLA-DRB4, HLA-DRB5, IFNG, IFNGR1, IFNGR2, IKBKB, IKBKG, IL12A, IL12B, IL12RB1, IL12RB2, IL13, IL2, IL2RA, IL2RB, IL2RG, IL4, IL4R, IL5, JAG1, JAG2, JAK1, JAK2, JAK3, JUN, LAT, LCK, MAF, MAML1, MAML2, MAML3, MAPK1, MAPK10, MAPK11, MAPK12, MAPK13, MAPK14, MAPK3, MAPK8, MAPK9, NFATC1, NFATC2, NFATC3, NFKB1, NFKBIA, NFKBIB, NFKBIE, NOTCH1, NOTCH2, NOTCH3, PLCG1, PPP3CA, PPP3CB, PPP3CC, PPP3R1, PPP3R2, PRKCQ, RBPJ, RBPJL, RELA, RUNX3, STAT1, STAT4, STAT5A, STAT5B, STAT6, TBX21, TYK2, ZAP70

Column: Table1.XLSX-KEGG-immune_system-hsa04659
Caption: Click here for additional data file
Genes (108): AHR, CD247, CD3D, CD3E, CD3G, CD4, CHUK, EBI3, FOS, FOXP3, GATA3, HIF1A, HLA-DMA, HLA-DMB, HLA-DOA, HLA-DOB, HLA-DPA1, HLA-DPB1, HLA-DQA1, HLA-DQA2, HLA-DQB1, HLA-DRA, HLA-DRB1, HLA-DRB3, HLA-DRB4, HLA-DRB5, HSP90AA1, HSP90AB1, IFNG, IFNGR1, IFNGR2, IKBKB, IKBKG, IL12RB1, IL17A, IL17F, IL1B, IL1R1, IL1RAP, IL2, IL21, IL21R, IL22, IL23A, IL23R, IL27, IL27RA, IL2RA, IL2RB, IL2RG, IL4, IL4R, IL6, IL6R, IL6ST, IRF4, JAK1, JAK2, JAK3, JUN, LAT, LCK, MAPK1, MAPK10, MAPK11, MAPK12, MAPK13, MAPK14, MAPK3, MAPK8, MAPK9, MTOR, NFATC1, NFATC2, NFATC3, NFKB1, NFKBIA, NFKBIB, NFKBIE, PLCG1, PPP3CA, PPP3CB, PPP3CC, PPP3R1, PPP3R2, PRKCQ, RARA, RELA, RORA, RORC, RUNX1, RXRA, RXRB, RXRG, SMAD2, SMAD3, SMAD4, STAT1, STAT3, STAT5A, STAT5B, STAT6, TBX21, TGFB1, TGFBR1, TGFBR2, TYK2, ZAP70

Column: Table1.XLSX-KEGG-immune_system-hsa04613
Caption: Click here for additional data file
Genes (188): ACTB, ACTG1, AGER, AKT1, AKT2, AKT3, AQP9, ATG7, AZU1, C3, C5, C5AR1, CAMP, CASP1, CASP4, CLCN3, CLCN4, CLCN5, CLEC7A, CR1, CR1L, CTSG, CYBA, CYBB, ELANE, FCGR1A, FCGR2A, FCGR3A, FCGR3B, FGA, FGB, FGG, FPR1, FPR2, FPR3, GP1BA, GSDMD, H2AB1, H2AB2, H2AB3, H2AC1, H2AC11, H2AC12, H2AC13, H2AC14, H2AC15, H2AC16, H2AC17, H2AC18, H2AC19, H2AC20, H2AC21, H2AC25, H2AC4, H2AC6, H2AC7, H2AC8, H2AJ, H2AX, H2AZ1, H2AZ2, H2BC1, H2BC10, H2BC11, H2BC12, H2BC12L, H2BC13, H2BC14, H2BC15, H2BC17, H2BC18, H2BC21, H2BC26, H2BC3, H2BC4, H2BC5, H2BC6, H2BC7, H2BC8, H2BC9, H2BK1, H2BW1, H2BW2, H3-3A, H3-3B, H3-4, H3-5, H3C1, H3C10, H3C11, H3C12, H3C13, H3C14, H3C15, H3C2, H3C3, H3C4, H3C6, H3C7, H3C8, H4C1, H4C11, H4C12, H4C13, H4C14, H4C15, H4C2, H4C3, H4C4, H4C5, H4C6, H4C7, H4C8, H4C9, HAT1, HDAC1, HDAC10, HDAC11, HDAC2, HDAC3, HDAC4, HDAC5, HDAC6, HDAC7, HDAC8, HDAC9, HMGB1, IGH, ITGA2B, ITGAL, ITGAM, ITGB2, ITGB3, MACROH2A1, MACROH2A2, MAP2K1, MAP2K2, MAP3K7, MAPK1, MAPK11, MAPK12, MAPK13, MAPK14, MAPK3, MPO, MTOR, NCF1, NCF2, NCF4, NFKB1, PADI4, PIK3CA, PIK3CB, PIK3CD, PIK3R1, PIK3R2, PIK3R3, PLCB1, PLCB2, PLCB3, PLCB4, PLCG1, PLCG2, PPIF, PRKCA, PRKCB, PRKCG, RAC1, RAC2, RAF1, RELA, SELP, SELPLG, SIGLEC9, SLC25A31, SLC25A4, SLC25A5, SLC25A6, SRC, SYK, TLR2, TLR4, TLR7, TLR8, VDAC1, VDAC2, VDAC3, VWF

Column: Table1.XLSX-KEGG-immune_system-hsa04670
Caption: Click here for additional data file
Genes (114): ACTB, ACTG1, ACTN1, ACTN4, AFDN, ARHGAP35, ARHGAP5, BCAR1, CD99, CD99L2, CDC42, CDH5, CLDN1, CLDN10, CLDN11, CLDN14, CLDN15, CLDN16, CLDN17, CLDN18, CLDN19, CLDN2, CLDN20, CLDN22, CLDN23, CLDN24, CLDN25, CLDN3, CLDN34, CLDN4, CLDN5, CLDN6, CLDN7, CLDN8, CLDN9, CTNNA1, CTNNA2, CTNNA3, CTNNB1, CTNND1, CXCL12, CXCR4, CYBA, CYBB, ESAM, EZR, F11R, GNAI1, GNAI2, GNAI3, ICAM1, ITGA4, ITGAL, ITGAM, ITGB1, ITGB2, ITK, JAM2, JAM3, MAPK11, MAPK12, MAPK13, MAPK14, MMP2, MMP9, MSN, MYL10, MYL11, MYL12A, MYL12B, MYL2, MYL5, MYL7, MYL9, NCF1, NCF2, NCF4, OCLN, PECAM1, PIK3CA, PIK3CB, PIK3CD, PIK3R1, PIK3R2, PIK3R3, PLCG1, PLCG2, PRKCA, PRKCB, PRKCG, PTK2, PTK2B, PTPN11, PXN, RAC1, RAC2, RAP1A, RAP1B, RAPGEF3, RAPGEF4, RASSF5, RHOA, RHOH, ROCK1, ROCK2, SIPA1, THY1, TXK, VASP, VAV1, VAV2, VAV3, VCAM1, VCL

Column: Table1.XLSX-KEGG-immune_system-hsa04062
Caption: Click here for additional data file
Genes (192): ADCY1, ADCY2, ADCY3, ADCY4, ADCY5, ADCY6, ADCY7, ADCY8, ADCY9, AKT1, AKT2, AKT3, ARRB1, ARRB2, BAD, BCAR1, BRAF, CCL1, CCL11, CCL13, CCL14, CCL15, CCL16, CCL17, CCL18, CCL19, CCL2, CCL20, CCL21, CCL22, CCL23, CCL24, CCL25, CCL26, CCL27, CCL28, CCL3, CCL3L1, CCL3L3, CCL4, CCL4L1, CCL4L2, CCL5, CCL7, CCL8, CCR1, CCR10, CCR2, CCR3, CCR4, CCR5, CCR6, CCR7, CCR8, CCR9, CDC42, CHUK, CRK, CRKL, CX3CL1, CX3CR1, CXCL1, CXCL10, CXCL11, CXCL12, CXCL13, CXCL14, CXCL16, CXCL2, CXCL3, CXCL5, CXCL6, CXCL8, CXCL9, CXCR1, CXCR2, CXCR3, CXCR4, CXCR5, CXCR6, DOCK2, ELMO1, FGR, FOXO3, GNAI1, GNAI2, GNAI3, GNAQ, GNB1, GNB2, GNB3, GNB4, GNB5, GNG10, GNG11, GNG12, GNG13, GNG2, GNG3, GNG4, GNG5, GNG7, GNG8, GNGT1, GNGT2, GRB2, GRK1, GRK2, GRK3, GRK4, GRK5, GRK6, GRK7, GSK3A, GSK3B, HCK, HRAS, IKBKB, IKBKG, ITK, JAK2, JAK3, KRAS, LYN, MAP2K1, MAPK1, MAPK3, NCF1, NFKB1, NFKBIA, NFKBIB, NRAS, PAK1, PARD3, PF4, PF4V1, PIK3CA, PIK3CB, PIK3CD, PIK3CG, PIK3R1, PIK3R2, PIK3R3, PIK3R5, PIK3R6, PLCB1, PLCB2, PLCB3, PLCB4, PLCG1, PLCG2, PPBP, PREX1, PRKACA, PRKACB, PRKACG, PRKCB, PRKCD, PRKCZ, PTK2, PTK2B, PXN, RAC1, RAC2, RAC3, RAF1, RAP1A, RAP1B, RASGRP2, RELA, RHOA, ROCK1, ROCK2, SHC1, SHC2, SHC3, SHC4, SOS1, SOS2, SRC, STAT1, STAT2, STAT3, STAT5B, TIAM1, VAV1, VAV2, VAV3, WAS, XCL1, XCL2, XCR1
